Source: Rummagene, which extracts columns of genes from supplementary tables. Genes are given as human symbols even where the study used another organism, and not in the table's order.

Genes (7): CCL2, CCL4, IL10, IL17A, IL2, IL23A, IL6
Column: main.nxml--Antigen
Caption: Note: See Table 2 for the antibody calculation and Tables 3 and **4**  Mastermix preparation for cytokine stainingIL-2IL-17MIP1BTNFaIL-6IFN-aIL-23p19TGF-bIL-10IL-12p70Granzyme BMCP-1

Paper: PMC9637821
